Gene lists read by software from the paper's tables and supplementary files (Rummagene). Names were converted to human gene symbols, whatever the organism studied; row order is not kept.

Genes (47): EIF4A2 PRKAB2 RBM18 TRNT1 GPKOW GTPBP1 EIF2D RBMY1E MRPS5 NCBP2L HNRNPH1 ABT1 SYF2 IFIT3 SRP9 DDX51 PAIP2 ADARB2 CPEB4 YTHDC2 RTCA RPLP0 NCBP3 MRPL35 PTBP1 ENOX2 YTHDF3 SF1 NR0B1 SF3B4 RNASE10 MRPL48 AIMP2 POLR2A LIN28A SNRPA GATC SCAF8 RBM38 ZNF346 ANG SNRPF ZRSR2 DDX31 UTP6 TSEN34 MSI1
Column: ADVS-9999-e77883-s004.pdf-1-MAGOHB

Genes (48): RPLP2 MRPL16 RPL31 TLR7 KARS1 ELAVL2 MRPL47 MRPS22 EDC4 APOBEC3F RBM17 EIF2AK2 NSUN5 RNASE6 VARS1 NONO SYMPK IFIT1B DHX34 AGO2 CCT7 IPO8 LSM1 RAVER2 PPARGC1A RPS19 YTHDF1 IGF2BP1 MRPL30 MRPS31 SNW1 DDX3Y TUBB DAZ1 SPATS2L PSMC4 SAFB2 UHMK1 NAA38 EIF4ENIF1 EPRS1 HNRNPM HNRNPLL TDRKH SKIC2 CCDC86 RPS11 IARS2
Column: ADVS-9999-e77883-s004.pdf-2-TUBA1B

Genes (50): RBM48 RAVER1 NKRF MRPS35 DNAJC17 TARBP2 LSM14B NHP2 CNOT11 IGF2BP2 EIF2AK3 MRPS28 PCBP4 DHX30 PABPC5 RBM3 RPS27A RRP12 DDX25 SF3B2 RPL10A RNF17 EARS2 DKC1 RBM20 RBPMS PSMD1 TIA1 MOV10 SART3 PSMA3 PPIE SNRPB2 AUH EIF4G1 RBM15 STRBP RNASE2 LARS1 MRPL21 MOV10L1 SF3A1 RPA2 SRRM3 MRPL17 RPL36AL LARP4B HARS2 EIF1AD ADAT2
Column: ADVS-9999-e77883-s004.pdf-3-RNMT

Genes (49): RBM23 EIF1B IFIT2 ZFC3H1 NSUN2 ZGPAT HEATR1 PUS3 SETD1B EXOSC2 EIF1AX RBM47 RBMS2 EEF1D RNASE1 MRPL32 MRPL52 DGCR8 TNPO1 METTL1 MRPL44 SND1 TNRC6A GTPBP2 TLR3 MRPS17 EIF3I DARS2 DHX15 GPATCH1 RPS25 KHDRBS2 EIF3CL CSTF3 RBM43 TNRC6C CNOT7 MRPL9 MBNL1 DDX17 GPATCH8 SFPQ RBMXL2 ZFP36L1 TSEN2 MRPL3 RBFOX3 FBXO17 IPO7
Column: ADVS-9999-e77883-s004.pdf-4-MRPL40

Genes (50): NCBP2 TRMT2A ERI2 TFIP11 NOVA1 RBM28 MRPL39 EXOSC8 EIF5 RNASE13 HNRNPF EIF2S2 PNLDC1 AAR2 ADAR PABPC1L TARS2 RBFOX2 CSTF2T AARS1 RUVBL2 ATXN1L RBMY1F RNPC3 RNASE12 MRPS34 XPO7 RPL39L TDRD15 APOBEC2 RBM45 DDX23 DDX54 RPS9 ALYREF CLK4 FXR2 ZNF638 RBMY1J CWC27 CSTF1 CNOT2 RPTOR RPS20 FMR1 RPL6 LSM2 RPL28 DCP1B EEFSEC
Column: ADVS-9999-e77883-s004.pdf-5-ALKBH8

Genes (50): GAPDH DDX5 PARP1 WDR5 INTS11 EIF4B RBM11 ZNF622 RRP1B RBM10 SUPT5H RNASE3 QKI RPN2 MATR3 PRPF3 CD2BP2 PAPOLG TUT1 CMTR1 TARBP1 RPL14 THUMPD1 RNASET2 HNRNPK EXOSC1 RSL1D1 PHB1 CDC5L RSL24D1 PUM2 PIWIL1 RBM42 FARSA EEF1AKMT2 PUS7L DHX36 SUGP2 EXOSC3 UTP23 MRPS11 CSTF2 ZFP36 SSB PRPF31 TRNAU1AP MRPL53 EIF6 RPL13 PUS10
Column: ADVS-9999-e77883-s004.pdf-6-CPSF4L

Genes (49): NUDT21 RINT1 RNASEH1 STAU2 DDX59 SF3B5 FARSB CELF4 YBX2 RRM1 RBM44 PTRH1 CWC15 BICC1 EIF5A2 RPL18 SRP68 ASCC1 PABPC1 EIF4E3 RNPS1 YARS1 U2AF2 IPO11 RPL35A NUP93 NANOS2 MRPS14 RPL3L SNRPB RAE1 TDRD6 APOBEC3H RPL27 FTO CNOT4 RPL7A LARP4 EIF3K ESRP2 MRPL50 CELF1 RBM5 MRPS25 CPSF4 RPS7 IPO4 DAZAP1 YTHDC1
Column: ADVS-9999-e77883-s004.pdf-7-DDX4

Genes (50): EXOSC5 PRPF39 PSMA1 ADARB1 TGS1 SRP14 PAIP1 DDX21 RRP15 EXOSC6 INTS6 ISY1 CPSF1 EIF4E1B ELAVL3 DHX57 EIF3J FASTKD3 TSLIG3C DIS3 DCP2 LARS2 RARS1 PRPF4 DDX19A DDX20 RBM7 G3BP2 MTPAP XPO6 CCT4 RBM8A SF3A3 CDK17 INTS9 INTS6L EIF5B SRRM2 ZNFX1 PRP4K MRPS6 RPS2 RBMY1D ENOX1 CNOT10 RPS28 DAZ2 RNASEH2A HNRNPR APOBEC3G
Column: ADVS-9999-e77883-s004.pdf-8-RPL26L1

Genes (50): PARK7 XPO1 CELF5 AQR MRM3 CMSS1 EIF3H SRSF7 CWC22 TLR8 LUC7L WARS1 INTS3 PABPC4 PABPC1L2B UTP20 MAEL FASTKD2 RPS15A MTHFSD DIS3L DHX32 EWSR1 CLK2 SRRM4 BOLL MTRFR ADAD1 TRA2A POLR2D DDX42 PIH1D2 U2AF1 DARS1 SNRNP25 CIRBP IGF2BP3 A1CF RNF113B PARN CNOT3 GEMIN5 EIF4E2 EFTUD2 LARP1B PSMD6 EEF1G IMP3 RALY EIF2AK4
Column: ADVS-9999-e77883-s004.pdf-9-SMN2

Genes (50): PTRHD1 RBM24 INTS8 HDLBP EIF5AL1 MRPL22 FAU NSUN7 IFIT5 PAIP2B PIWIL3 RBMX RPS16 XPOT PCBP1 ZCCHC24 NSUN3 RAN MRPL10 RPS26 CASC3 SNRPA1 MRPL34 ACO1 RNASE7 SMNDC1 SETD1A GEMIN6 SMN1 PSMA2 PINX1 TNRC6B RALYL RPL30 SNRNP35 DICER1 HNRNPL TDRD12 PSMD7 ERI1 DDX56 LIN28B LRRC47 RPL3 PURG DDX53 CDC40 MBNL3 RNASE9 MRPL13
Column: ADVS-9999-e77883-s004.pdf-10-UTP14A

Genes (49): IPO5 SERBP1 LSM5 XRN2 MRPL37 RPS4X EXO1 DDX43 COPS2 SON EIF3M RPL9 DDX27 PUF60 NAF1 RPS23 EIF3E RBM6 MRPL33 SNRNP27 DNMT1 TAF2 METTL14 RPS17 PRPF19 EEF1B2 KRR1 LARP1 INTS10 RNASE11 EIF2AK1 PTRH2 SLIRP EIF3A SPATS2 SAFB MAK16 LSM6 RBM41 DDX52 RTL3 RFC4 DDX41 UTP15 BRCA1 RPL23 U2AF1L4 CNOT1 MRPS21
Column: ADVS-9999-e77883-s004.pdf-11-RPL5

Genes (50): CNOT6L DYNC1H1 RPL7L1 SDAD1 EIF1 RBMXL3 PSMD11 WARS2 PNPT1 RRP9 G3BP1 RPL7 CACTIN ESS2 ZNF768 RARS2 TRA2B RPL32 GRPEL2 DBR1 UTP18 DDX49 RPS5 HNRNPDL RBMY1B MRPL11 RPL26 KHDRBS3 MTRF1 EIF2B1 EDC3 DHX33 SNRNP48 DDX47 MRPL12 DNMT3B MAZ RPS18 RPS29 ENDOG LARP7 SMG8 NXT1 RANGRF PABPC3 HNRNPH2 GAR1 RPL37A CWC25 PUM1
Column: ADVS-9999-e77883-s004.pdf-12-THOC1

Genes (49): METTL5 EIF3B VCP RNASE8 YTHDF2 MRPL20 PABPC1L2A DNAAF6 SCAF4 FBL COPB1 OASL LARP6 SRSF11 MBNL2 HNRNPCL1 PARP4 INTS5 EIF3G CARS1 RPL24 AIMP1 RPL12 DDX19B CLK3 RIGI MRPS18C EIF3C RBM4 CNOT6 DHX8 SMG9 FTSJ3 DDX10 HNRNPA0 UPF1 CTIF EIF3F RPS6 METTL2B RRP7A RPL37 EIF4G3 CPEB2 RBM39 EXOSC4 AGO3 LSM11 SLBP
Column: ADVS-9999-e77883-s004.pdf-13-RPS15

Genes (50): INTS2 TDRD7 AKAP1 INTS7 MRRF PURA KRAS SNRPD3 RPL8 ANKHD1 RPL17 SNRNP40 MYEF2 NSUN6 SF3B1 ENDOU PAPOLB STAU1 METTL25B HNRNPA1 AARS2 MRPL49 PRPF8 TAF15 NANOS3 TDRD1 COPZ1 EIF2S1 EIF5A PNO1 PABPN1 TDRD10 DDX39B EXOSC7 RBMX2 MECP2 ACIN1 LSM12 RPS27 RRP1 GLE1 RP9 DHX58 UTP11 NARS1 SMG6 EEF1E1 RPS12 RPUSD2 IMP4
Column: ADVS-9999-e77883-s004.pdf-14-TNPO3

Genes (50): LSM7 CELF3 RBM14 VARS2 MRPL55 MRPS10 GTPBP3 SLU7 MEX3B SNRPE UPF3B FUBP1 DDX18 MRPL38 THOC2 DROSHA MRPL54 RBM15B MRPS16 UPF3A EIF2A TNPO2 CCDC59 ZCCHC2 RPS14 PRPF18 LUC7L2 FARS2 MRPS26 CPSF6 RNASE4 POP5 RBFOX1 EIF1AY OAS2 METTL3 THOC7 CCT3 FTSJ1 HNRNPA2B1 NOP10 MRPS2 APOBEC1 CCT8 RRP8 SRRM1 RRP36 SNRPG MRPS18A RRS1
Column: ADVS-9999-e77883-s004.pdf-15-RBM46

Genes (50): SPOUT1 RBM4B NIP7 FAM120B SRSF4 HTATSF1 SNRPC ZCCHC17 LSM3 TDRD5 NUCLEOLIN TUBGCP3 SNRNP70 MRPL51 MVP TARDBP RBM33 CPSF3 AGO1 CPSF7 APOBEC3B NXF1 DAZ3 EIF4G2 RBM27 UBAP2L POLDIP3 LUC7L3 HNRNPAB ERI3 MRPL1 RPL36A NOL8 HNRNPA3 FASTK RBMXL1 MRPL41 PLD6 ATXN2 EXOG RPL11 NANOS1 MRPL42 EEF2K ADAT3 OAS1 DHX9 UTP3 CDK11B XPO5
Column: ADVS-9999-e77883-s004.pdf-16-MRPS18B

Genes (50): DQX1 DDX6 RPSA ZCCHC3 MEX3C ESRP1 RPL10 DCPS MRPL18 SRRT SUGP1 THOC3 UPF2 DDX60L CHMP2A SRSF9 DDX39A DAZL EIF3L ZFR HNRNPC METTL2A SNRPN NUTF2 RPL10L PIWIL2 ZCCHC14 PARP12 DDX3X TSLIG3A ELAVL4 NUDT16 MRPS27 RPL36 RPS4Y1 LSM4 EIF4A3 UTP14C MRPL23 HNRNPD DND1 LSM14A TRDMT1 RNF113A YBX1 CELF2 FUBP3 SMG1 APOBEC3C MARS2
Column: ADVS-9999-e77883-s004.pdf-17-SLTM

Genes (50): MARF1 TDRD3 AGO4 SRSF6 YARS2 PSMB3 FAM120C PRPF38B CPEB1 MRPS12 FASTKD4 NSUN4 YBX3 RDM1 RPS3 RRBP1 USP39 MRPS30 USB1 GPATCH4 RPS3A RPUSD3 CNOT8 SMG7 RNASEH2B RBM12B MRPL19 APOBEC4 EIF2B5 SPEN SART1 MRPL28 SNUPN LSM10 MTIF2 PCBP3 FIP1L1 RNASEH2C MRPL57 AARSD1 MRPS24 PRPF6 DHX37 RBM25 MRPS15 RPS21 SF3A2 PUS7 MEX3A MRPL14
Column: ADVS-9999-e77883-s004.pdf-18-PUSL1

Genes (50): GEMIN8 GEMIN4 MRPS33 RPL22L1 SAMHD1 PABPN1L SNRPD1 PELP1 TSEN15 EMG1 HNRNPU NXF3 EIF3D SRSF2 PHF5A CLP1 PPARGC1B DHX35 PIWIL4 KGD4 FUS MRM2 FXR1 PTBP3 PPRC1 NUP98 PCBP2 CELF6 PPIL4 SF3B3 NAPA DDX28 PRPF38A RBMS1 RPA1 ZNF579 SNRNP200 SNRPD2 MRPL2 GRSF1 NOVA2 PTBP2 MAGOH XRCC6 HNRNPUL2 ATXN2L DHX38 NXF2 ELAC2 SREK1
Column: ADVS-9999-e77883-s004.pdf-19-EXOSC9

Genes (49): RBPMS2 PSMB2 ETF1 NELFE MTRF1L ZFR2 REPIN1 SRSF1 APOBEC3A RBM19 RPS24 RPL19 HNRNPA1L2 APOBEC3D EIF2B4 POLR2I NOL7 RPS13 IFIT1 CPSF2 INTS4 RPL27A SRSF8 EEF2 DDX60 TDRD9 GEMIN2 DAZ4 EIF2S3B ZC3HC1 NUDT16L1 GEMIN7 ANKRD17 RPS10 DHX29 RTCB XRN1 MSI2 RNF112 EXOSC10 DCP1A NXF2B ELAVL1 MRPL45 RBM12 KHDRBS1 XPO4 RBM34 DHX16
Column: ADVS-9999-e77883-s004.pdf-20-DDX50

Genes (50): SF3B6 EEF1A1 EIF4A1 SRSF10 SYNCRIP RPL38 PPP1R12C SRSF12 PHAX SRPRA DDX46 ZCCHC9 DDX1 FASTKD1 RPL18A IPO9 RPL15 MRPL36 RNASEL BRIX1 DDX55 SMG5 NACA BMS1 OAS3 DDX24 NIFK ACTR1A CRNKL1 RPL23A YY1 MRPL27 EIF2B3 THOC6 NXT2 NARS2 RNASEK RPL34 CLK1 RPL4 ARCN1 CLTC EIF4E RPL41 U2SURP RPL35 RPS4Y2 MRPL15 NMD3 SARS2
Column: ADVS-9999-e77883-s004.pdf-21-MRPL4

Genes (18): RPL29 THOC5 NUP153 GTPBP10 PARS2 PRPF40A RPL21 ZCRB1 ZNF106 RPL39 RPS8 MRPL24 TIAL1 IPO13 TSEN54 RPL13A KPNB1 FASTKD5
Column: ADVS-9999-e77883-s004.pdf-22-EIF2S3

Paper: PMC13616264
